Paper: PMC10312451
Gene lists read by software from the paper's tables and supplementary files (Rummagene). Names were converted to human gene symbols, whatever the organism studied; row order is not kept.

Column: media-1.xlsx-Table_S3-Unnamed_2
Caption: the PC3 prostate cancer cell line as input features (covariates) to our regression model (**Table S1**)
Genes (91): ADAMTS2, ADGRL1, ADNP, AJAP1, ALDOA, ASMTL, C2, CCDC157, CDH11, CSMD3, CSRNP3, DCPS, DIO3, EIF1AX, ENG, EP300, EYA1, FANCA, FCF1, FDPS, FHIT, FOXA1, FYTTD1, GGT6, GPRC5B, GRIN2A, HAGHL, HNRNPF, HNRNPR, HTR4, HYAL1, IGSF11, IL3RA, JHY, JPH3, LCK, LENG8, LIMA1, MACIR, MCPH1, MED20, MEIS3, MICAL3, MRPL2, MYADM, NDRG1, NECAB1, NETO2, NRG1, PDE12, PDE4D, PEX5L, PLCH2, PLK3, PMP22, POM121, RAB6A, RAPGEF6, SCN9A, SCNN1G, SDHAF1, SH2B3, SKAP1, SLC25A12, SLC6A19, SLC8A2, SNX6, SOD1, SPIC, SSB, SULT1C4, SYT5, TCP11L2, TDRD9, TECPR2, TIMELESS, TMC7, TMED1, TMEM132C, TNFSF10, TRPT1, TUFT1, UBASH3A, WASF2, ZBTB22, ZNF341, ZNF512B, ZNF544, ZNF555, ZNF577, ZNG1B

Column: media-1.xlsx-Table_S4-Table_S4_Flanking_genes_with_significant_differential_gene_expression
Caption: the PC3 prostate cancer cell line as input features (covariates) to our regression model (**Table S1**)
Genes (104): ADAMTS2, ADGRL1, ADNP, AJAP1, ALDOA, ARPC4-TTLL3, ASMTL, C2, CCDC157, CD3D, CD3G, CDH11, CSMD3, CSRNP3, DCPS, DIO3, EIF1AX, ENG, EP300, EYA1, FANCA, FCF1, FDPS, FHIT, FOXA1, FYTTD1, GGT6, GLMP, GPRC5B, GRIN2A, HAGHL, HNRNPF, HNRNPR, HTR4, HYAL1, IGSF11, IL3RA, JHY, JPH3, LCK, LENG8, LIMA1, MACIR, MCPH1, MED20, MEIS3, MICAL3, MRPL2, MYADM, NDRG1, NECAB1, NETO2, NRARP, NRG1, PDE12, PDE4D, PEX5L, PLCH2, PLK3, PMP22, POM121, RAB6A, RAPGEF6, RPUSD3, SCN9A, SCNN1G, SDHAF1, SH2B3, SKAP1, SLC25A12, SLC6A19, SLC8A2, SNX6, SOD1, SPIC, SSB, SSNA1, SULT1C4, SYT5, TCP11L2, TDRD9, TECPR2, TIMELESS, TMC7, TMED1, TMEM132C, TMEM79, TNFSF10, TOR4A, TPRN, TRPT1, TSTD1, TTLL3, TUFT1, UBASH3A, USF1, WASF2, ZBTB22, ZNF341, ZNF512B, ZNF544, ZNF555, ZNF577, ZNG1B
